Paper: PMC6283585
Gene lists read by software from the paper's tables and supplementary files (Rummagene). Names were converted to human gene symbols, whatever the organism studied; row order is not kept.

Column: pone.0207683.s006.xls-TF_Pivot_result_sort-Unnamed_1
Caption: based on TF-target and ncRNA-associated interactions, including 83 TFs (S5 Table) and 256 ncRNAs (**S6 Table**)  Pivot prediction results for TF.(XLS)  Click here for additional data file
Genes (83): PELP1, WT1, REL, STAT5A, RB1, NFE2L2, NR0B2, HDAC1, STAT1, SMAD4, NOTCH2, MXI1, NCOR1, STAT3, FOXM1, ATF4, TP53, SMAD7, SMAD3, SNAI2, PER1, NR1D1, KLF5, BMAL1, MECP2, HNF1A, PGR, GLI3, RUNX2, IKBKB, MITF, CTNNB1, HIF1A, CHD8, FOS, RELA, MAX, BRCA1, DBP, NFKB1, NR3C1, BCL6, NCOA3, POU5F1, RBPJ, NCOR2, NFIL3, RBL2, RELB, ATF2, NR5A1, BMI1, SF1, SIRT1, MYBL2, FOXO3, EGR1, CREB1, IRF1, CUX1, SPIC, CREBBP, IRF3, DLX5, GFI1B, CEBPB, ESR1, CLOCK, JUN, PARP1, LEF1, MTA1, SOX10, E2F1, NFKB2, RBL1, KLF4, PPARA, SP1, EP300, NR1H4, NDN, BCL3

Column: pone.0207683.s007.xls-Sheet1-Unnamed_2
Caption: information, we identified potential drug for diabetes, including SHENQI compound and rosiglitazone (Fig 7, **S7 Table**)  Therapeutic effects of SHENQI compound and rosiglitazone on the module.(XLS)  Click here for additional data file
Genes (877): SSR4, IL23A, DYNC2I1, FOS, PSME2, APOA1, GNG8, NIP7, TAF1, ERCC1, WNT1, RAD51B, BRCA1, MAD2L1, USP39, EIF3C, UBE2A, NUP107, DET1, RPL36A, U2AF1L4, FGFR3, RPL7A, RBPJ, SDC2, STON2, NEDD4L, FZD2, UGT2A2, CLASP2, SLU7, GTF2H2, UGT1A5, PIK3CA, CCND2, HNRNPD, RPS6KA4, SKP2, HRAS, INTS3, UBE2V1, RPL3L, RPL12, RPL36AL, SF3B2, TRIP12, ADCY1, DTYMK, TAF6, RBL2, COPS5, GHSR, RFC1, PCBP1, RPL32, ITCH, UGT2B4, ITGB1, CCNT1, NXF1, PAK2, UBC, ALB, BRCA2, CLOCK, NUDT21, RPL13A, PPP5C, CUL4A, POLE3, HNRNPA3, TAF7, INTS14, NEDD4, SRP68, HNRNPU, RPS14, TAF5, ME1, UQCRFS1, TCEA1, PSMC1, SF3A2, SSTR4, SRRT, ALDH3A1, TRA2B, HNRNPUL1, SRSF4, UBE2L6, CCAR1, AP2A1, SART1, SRRM1, RPLP1, PLCG1, CWC22, DDX21, RBMX, SYF2, WBP4, RAD51C, ORC6, HNRNPA0, SPCS1, TAF9B, RPS25, KLHL42, AR, XPC, CLTA, PLCB3, COPS2, ICE1, BAMBI, PSMB10, SYT1, AQR, CYP1A1, RPL23, DHX15, SNRPG, APOB, SNU13, PTBP1, SRSF6, TRIM25, ERCC3, TLE1, DDX42, NELFB, SF3B4, FIP1L1, DDX5, EPN1, AP2A2, SMURF2, HNRNPM, POLR1B, SSR1, UBE2B, CTTN, EIF4A2, GAPVD1, ITGB5, PUF60, SNRPD3, GNB3, SEC61G, SLC2A4, DNM3, RPL6, CYCS, CD2BP2, RPL39, CDC20, RPL35, SEC11A, PSME3, RFC2, CHERP, RPS6KA5, PPP2R5D, SRP72, SNRPC, RPS7, RPA3, TAF4, MAP4K4, PSMD7, DHX9, SNX18, SNRPD2, POLD3, NUP214, SYT2, PLOD3, ATG5, TAF12, SNRPB, THOC5, MYC, HNRNPR, RBBP4, CDK4, MRPL21, POLDIP3, PER1, HAUS4, NUP35, CRNKL1, CTR9, PSMA4, SUGP1, APEX1, ADRB2, WNT3A, PPP1CB, SRP9, STS, LAS1L, POLR1D, NUP155, SPTAN1, UGT2B7, UBTF, SP1, SNAPC3, TRAIP, CTNNBL1, RPL23A, UGT2B15, RPL9, HACE1, RPL17, OAS2, NUP43, INTS7, TPR, PSMC5, IFIH1, BUD31, RPL11, NPS, XPO1, GNG4, CHTOP, LYN, LSM6, FBXL3, HUWE1, RFC4, CFTR, CPSF4, DDB1, NPSR1, CTNNB1, CDC40, RPS6, SPCS3, H3-3A, RPL10L, DVL1, UGT1A7, SIN3A, RRN3, C4A, BRIP1, RPL18A, SF3A1, UGT1A8, COPS4, UPF3B, ADCYAP1, PYGO1, MMS19, NUP133, PER2, PRPF6, POLR2I, LUZP4, RPL5, NDC1, COL2A1, TGFB2, SF3B3, RPL22L1, RPL4, PRKAR1B, MNAT1, SMURF1, GTF2F2, SRSF7, NUP153, SKP1, THOC2, SRRM2, PRPF3, RPN2, RBM8A, INTS11, MRPL58, SNRPF, COX5B, WASL, CYP2E1, PSMD2, RBBP7, TRIP10, NUP62, AGRN, EIF4G1, HNRNPL, RPS2, CLP1, YWHAH, CWC27, GNG12, NBN, PSMD3, PPP1CC, TAF1A, GCFC2, INTS4, PABPC1, B4GALT1, TLE4, MAP3K7, HSPG2, DVL3, UGT2B10, RPL21, RMI1, WRN, COPS8, SKIC8, SNRNP70, PLCB2, NABP2, CDK14, UBA3, THOC1, VAMP8, PCNA, CCNA1, RAD23B, GNB5, EIF4E, GNG11, FZD8, RPL34, CEP57, RPS27A, NELFCD, PSMD5, RBBP8, POLR1H, UBA7, AREL1, UGT1A1, SSR2, DDX23, RPLP2, KAT2B, SCARB2, ZNF830, NR0B2, VCP, TBP, TFIP11, MAPK1, SNRNP200, TCF7L2, PSMD10, IKBKB, ERCC4, CDC73, NPAS2, AP2M1, CDK12, TFRC, FBXW7, RPL19, PES1, PLOD2, NUP42, PRPF8, SF3A3, SHH, TAF10, CYP3A4, RPL10, SNAPC4, HDAC9, RPL7, HNRNPH2, WDR82, CPSF2, CWC25, RANGAP1, PSME4, PSMD11, PSMB2, AMPH, UBE2N, DHX38, RPL14, FUS, YBX1, SARNP, CUL4B, ARRB1, HNRNPK, UGT2B17, PPP2CB, UVSSA, POLR2C, TEX10, SNRNP27, RPL24, ATR, GPC2, IKBKG, SUPT16H, CTHRC1, RPL30, PICALM, CKAP5, SNRPA1, ELOA2, POLR2A, FANCI, FBXO7, GTF2B, SSR3, MAGOH, DAB2, NCBP1, CREBBP, PPP2R5B, EXO1, RFC3, UGT1A6, NELFA, SRP14, CLTCL1, BSG, PAPOLA, FBXW5, CAD, PCF11, IRF7, UBE2E1, ERCC8, LSM5, SMO, HNRNPC, CDH9, ROR2, GTF2E2, DNAJC6, HNRNPA2B1, PIK3C2A, FBXL19, INTS12, PARP1, PPIE, RNF4, THOC7, SLC3A2, RPL13, MX2, LEF1, IGF2R, AAK1, E2F4, SNRPB2, CPSF7, UGT1A3, ELAVL2, SUPT5H, WWTR1, RAC1, CDC27, PLK2, EIF4B, MCM8, HTR5A, NUP205, ELOA, SRSF11, U2AF1, DHX16, RPS9, DCN, RNF144B, RPL26, RNF7, PSME1, IRAK3, TAF2, UQCRC2, TCF7L1, PRPF19, ZNRF1, SRSF5, ERCC5, POLR2J, COPS6, CBL, PSMC2, PRPF38A, FZD6, CSTF1, DDX52, MIS12, SUPT4H1, CCNH, HNRNPA1, CASC3, FANCD2, KAT2A, SNX9, RPL41, NUP160, GCG, ZC3H11A, ALDH18A1, CHD1L, GNG5, GTF2A2, SDC4, DDB2, SNRPE, NABP1, SNAP91, TRRAP, RBL1, EPS15, RPRD1A, SLIT1, PSMD4, RPN1, POLR2G, RPL37A, SNRPA, CDK9, PIK3R3, FBXO9, PLCB4, SNW1, BDKRB2, GNG13, PLD2, UGT2A3, RFC5, USP1, PPY, SEC61B, AGFG1, ELAVL1, HECTD3, SDC3, GNG10, XRCC1, ALYREF, ARPC1A, RNF217, GTF2A1, TAF4B, SRSF3, PQBP1, NUP85, SYNJ2, CALM1, GNG7, RBX1, ZC3H8, PIAS1, GAK, BLM, CDKN1B, WNT8B, RBM5, DNAJC8, RHOA, NCBP2, SF3B5, XPA, MRE11, HDAC1, SRP19, ATP5MF, TAF9, AGTR1, CCNT2, TAF1B, KDM1A, RPRD1B, RAD23A, NOTCH1, SDC1, USP7, CDK2, FZD10, INTS9, ANAPC16, SENP3, HNRNPH1, PPP1CA, WNT5A, TRAF7, UGT1A10, UBE2I, PLOD1, BCAS2, POLE4, INTS13, YES1, CEL, MRPL19, FBXO32, POLR2K, KAT5, AKR1C3, SNRNP40, RAE1, RRP1, SSRP1, NUP88, PIK3C3, GPC4, GPC6, SRSF10, POLE, RAD51, WDR59, M6PR, VAMP3, NUP37, GTF2H2C, POLR2E, FNBP1, ACTR2, RPF2, PLRG1, FYN, CUL2, H2BC21, LIG3, RPL37, HDAC4, GPC3, RPL27A, GCGR, TLE3, NELFE, LDLRAP1, CTDP1, PMPCB, KIF3B, TACR1, SF1, SMNDC1, EIF4A3, POLR2D, PRPF40A, TLR7, CETN2, RPA1, BARD1, RNPS1, GTF2E1, TLE2, GRB2, POLR2H, WDR5, CDC5L, GNGT1, RANBP2, MIB2, VAMP2, UBE2D3, DNM1, AAAS, TNPO3, PRCC, ARRB2, LSM4, LSM2, LSM3, LIG1, GSK3B, UGT2B11, DDX39A, CUL1, HMGN1, EXOSC8, ELL, DDOST, BCL9L, NTN4, ZNF143, ITSN1, RPLP0, MDC1, UBE2R2, CNOT6L, SGF29, WBP11, PAK1IP1, RPL36, NCOA2, UBB, PTCD1, GPKOW, PTCH1, PTCD3, SNRPD1, PPIH, CDK7, NXT1, AVP, DNA2, CDC42, RPL26L1, GTF2F1, RPL8, FZD4, RPL35A, COPS3, PSMC4, SF3B1, PPARGC1A, COL5A3, ATRIP, RPL10A, GTF2H4, YWHAE, TAF11, BTRC, PRKACB, MT-CYB, PARP2, TF, RPL22, POMC, CCNF, THOC6, POLR2F, PSMD8, U2AF2, CHEK1, LDLR, GTF2H3, RASA1, CLTC, PSMC3, MCMBP, EGFR, COX5A, FBXL4, YWHAB, CCNB1, NPY, RPL3, ITGB8, EIF4A1, GUCY2F, NRAS, CSTF2, PFDN1, SUMO1, NAA38, OCRL, WDR12, PNO1, TCF7, PHF5A, WNT8A, SNRPN, INTS5, GADD45A, SRSF9, EP300, FZR1, H2AZ1, PSMD1, ACTR3, MAGOHB, UBA52, PSMC6, UBE2V2, CCNK, PRPF31, BIN1, RNGTT, FYTTD1, GNG2, SEC61A1, AP2B1, POLR1A, PSMB7, FBXO4, RPP38, E2F1, ERCC6, TAF1L, UGT1A9, PRKACG, GNG3, HELZ2, SIN3B, APC, RPL18, AP2S1, PRKACA, POLD2, DNM2, SEC11C, XAB2, DDX46, POLR2B, DDX39B, RNF111, CLTB, POLR1C, SYNJ1, PABPN1, SEC61A2, MYLK, EGF, STUB1, CSTF3, WWP1, MTREX, EFTUD2, CDC34, POLR2L, RPL39L, POLE2, UQCRC1, DHH, CHUK, AXIN1, GPC1, RNMT, UBE2U, TTF1, CUL3, GNGT2, RPA2, PCBP2, ATM, RPL15, HSPA8, PPIL1, POLD1, PLCB1, ZNRF2, SRSF2, NUP54, PELP1, RPL38, ACTB, LRP6, NUP50, ADCY6, ATG7, TXNL4A, STAT3, RBM22, HDAC2, TLR4, STAM2, SUMO2, CPSF3, RPL31, LSM7, PRPF4, NUP93, AVPR2, PIK3R1, PHAX, HNRNPF, PAF1, NEDD8, RBM17, PPWD1, SRSF1, RPL27, RAB5A, POLR1G, CPSF1, GHRL, FZD1, UGT1A4
